Paper: PMC8059806 (part 43 of 52)
Gene lists read by software from the paper's tables and supplementary files (Rummagene). Names were converted to human gene symbols, whatever the organism studied; row order is not kept.

Column: pone.0249406.s001.xlsx-2489-Unnamed_1
Genes (1564): AACS, AADAT, ABAT, ABCA4, ABCC3, ABCD1, ABHD14B, ABRA, ABT1, ABTB3, ACBD3, ACBD7, ACE2, ACER3, ACOT13, ACTB, ACTG1, ACVR2A, ACYP2, ADAM19, ADAM23, ADAMTS2, ADAMTS6, ADAMTSL3, ADCY7, ADCYAP1, ADGRB3, ADGRD1, ADGRL2, ADRA1A, ADRM1, ADSS2, AEBP2, AFAP1L2, AFDN, AFF4, AFG1L, AFM, AGFG1, AGGF1, AGK, AGL, AGO2, AGT, AHCYL1, AHCYL2, AHSG, AIG1, AK3, AK4, ALDH1A1, ALDH3A2, ALDH5A1, ALDH9A1, ALG10, ALG11, ALG8, ALOX12, AMDHD1, AMH, AMIGO1, AMN1, ANAPC16, ANGEL2, ANGPTL2, ANK3, ANKH, ANKRD12, ANKRD17, ANKRD40, ANKRD54, ANKRD6, ANKS3, ANP32A, ANP32E, ANTXR2, AOAH, AOC3, AP1S3, AP3B2, AP3M1, APOF, APOLD1, APPL2, AQP4, AQP8, ARFIP1, ARHGAP10, ARHGAP18, ARHGAP24, ARHGAP29, ARHGEF2, ARHGEF3, ARL10, ARL6, ARLN, ARMC7, ARPC2, ARPP19, ARSB, ASAP1, ASB5, ATAD1, ATAT1, ATF6, ATG13, ATG14, ATP1A2, ATP1B4, ATP2A2, ATP2B3, ATP5F1A, ATP5IF1, ATP5MC3, ATP6AP2, ATP6V0A4, ATP6V0C, ATP6V0E1, ATP6V1E1, ATP6V1G1, ATP6V1H, ATP8B3, ATXN1, ATXN7L1, ATXN7L3, AZGP1, AZIN1, B3GLCT, B3GNT2, B4GALNT2, BAZ1A, BAZ2A, BBOF1, BCAM, BCKDK, BCL10, BCL11A, BCL2L2, BCO2, BDH2, BDNF, BET1, BEX5, BHLHE40, BLCAP, BLOC1S6, BLTP3B, BLVRA, BLZF1, BMP4, BMPER, BMS1, BOD1L1, BOLL, BORCS7, BPIFA1, BPNT1, BRK1, BRWD1, BSDC1, BTBD19, BTF3L4, BTNL2, BUB1B, BUB3, C17orf67, C1QTNF3, C2CD5, C5AR2, C5orf63, C9, CAB39, CABP4, CACHD1, CALB1, CALCRL, CALR3, CALU, CAMK1G, CAMK2A, CAMSAP1, CAMTA1, CANX, CAPN13, CAPN6, CAPN8, CAPRIN1, CAPZA1, CASKIN2, CASQ2, CAVIN1, CAVIN2, CAVIN4, CBR4, CBX5, CBX6, CCAR2, CCDC112, CCDC117, CCDC126, CCDC127, CCDC3, CCDC39, CCDC43, CCDC88C, CCDC91, CCL19, CCL2, CCL24, CCM2, CCNDBP1, CCNG2, CCNT2, CCR4, CCT3, CCZ1, CD14, CD1A, CD1E, CD247, CD300LB, CD302, CD36, CD3E, CD40, CD46, CD55, CD69, CD83, CD99L2, CDC27, CDC42BPA, CDC42BPG, CDC42EP4, CDC42SE2, CDC50A, CDC7, CDH11, CDK11B, CDK5RAP1, CDKAL1, CDKL1, CDKN1C, CDNF, CDV3, CDYL, CEACAM1, CEBPZ, CELF4, CEMIP2, CENPH, CENPK, CEP120, CEP20, CEPT1, CES4A, CFAP144, CFAP263, CFAP97, CHAD, CHIC2, CHN1, CHRD, CHST10, CHSY1, CILK1, CKAP2L, CLDN12, CLDN2, CLDN4, CLDN8, CLDND1, CLEC4A, CLINT1, CLMP, CLSTN1, CLTB, CMBL, CMTM5, CNEP1R1, CNKSR3, CNOT4, CNOT6, CNOT8, CNP, CNR2, CNTNAP4, CNTNAP5, COA3, COA5, COBL, COG6, COL11A1, COL17A1, COL26A1, COL7A1, COLEC12, COMMD10, COPS7B, COQ8A, COQ9, CORO2A, COX15, COXFA4, CPEB3, CPEB4, CPED1, CPLX3, CPNE3, CPNE8, CPOX, CPSF2, CR2, CRABP1, CREBBP, CREBL2, CREBZF, CRISPLD2, CRLF3, CRP, CRYBA1, CRYL1, CS, CSN2, CSNK1D, CSNK1G1, CSNK2B, CST9L, CSTF1, CSTF2, CTCFL, CTNND1, CTNS, CUL2, CUTC, CXADR, CXCL13, CXCL2, CXCR4, CYB561A3, CYB5B, CYB5R3, CYB5R5, CYP19A1, CYP27B1, CYP2B6, CYP2R1, CYP39A1, CYP8B1, DAAM1, DAB2, DAPP1, DCAF12, DCAF17, DCK, DCN, DCP1A, DDA1, DDAH1, DDIT4L, DDN, DDX21, DDX23, DDX27, DDX6, DECR2, DENND11, DENND4B, DERA, DFFA, DGAT2, DHRS1, DHRS7, DHX40, DHX57, DHX9, DIP2B, DIRAS3, DKK1, DKK3, DLD, DLG3, DMAC2L, DMTF1, DNAH17, DNAJB1, DNAJB2, DNAJB6, DNAJC11, DNAJC18, DNAJC22, DNAJC24, DNAJC27, DNAL1, DNASE1, DOCK9, DPYSL2, DR1, DSC1, DSCC1, DSG1, DSG2, DSN1, DSTN, DSTYK, DTNA, DTX3L, DUSP10, DUSP11, DUSP18, DUSP19, DYNLL2, DYNLRB1, DYNLT3, E2F6, EBAG9, EBPL, ECHS1, ECT2, EDEM1, EDNRA, EDRF1, EEF1A1, EEF1G, EEIG1, EFNA2, EHD2, EIF2A, EIF2AK3, EIF3D, EIF3L, EIF4A1, EIF4A2, EIF5, ELAC1, ELAVL4, ELL3, ELMOD2, ELOC, ELOVL1, ELOVL5, ELP2, ELP3, EMX2, ENC1, ENDOD1, ENDOU, ENDOV, ENSA, ENTPD3, EOGT, EPB41L5, EPC2, EPHX4, ERCC6L2, ERG, ERGIC3, ERLIN2, ERMP1, ERP27, ERRFI1, ESCO2, ETS1, ETV1, EVI2A, EXOC5, F2RL2, F2RL3, FAM114A2, FAM117B, FAM120B, FAM13C, FAM161A, FAM162B, FAM167A, FAM168B, FAM177A1, FAM20B, FAM3C, FAM78A, FAR1, FASTK, FASTKD4, FBRS, FBXL12, FBXL17, FBXO44, FBXO7, FBXO8, FCHO2, FCSK, FDX1, FEM1C, FEN1, FERMT2, FGB, FGF13, FGF2, FGFR2, FGGY, FHL1, FILIP1, FIZ1, FKBP14, FKBP4, FKBP5, FLNB, FMO5, FMOD, FMR1, FNBP1L, FOXP1, FPGT, FRMD4B, FRMD6, FRRS1, FRY, FSCN1, FSTL1, FSTL5, FUT1, FUT4, G3BP2, G6PC1, GABRA1, GABRA4, GABRA5, GADL1, GALNT11, GALNT17, GATM, GBP6, GCDH, GCH1, GCLM, GCNT2, GDAP1, GEM, GEMIN5, GET1, GFRA3, GGA2, GHRHR, GIGYF2, GINS4, GJB3, GLTP, GLUL, GMCL1, GMFB, GNAO1, GNB5, GNG2, GNG7, GNPAT, GNPDA2, GNPTAB, GNS, GOLPH3, GOSR2, GOT1, GPALPP1, GPATCH2, GPD2, GPHN, GPR52, GPT2, GRSF1, GSAP, GSKIP, GSS, GTF2H3, GUCA1B, GULP1, GUSB, GZF1, H1-3, H2AC25, H2BC21, H3-3A, HACD4, HAND1, HAPLN1, HAUS1, HAUS5, HAVCR2, HCFC2, HDDC3, HDGFL3, HDHD2, HEATR3, HEBP2, HES2, HES5, HESX1, HEYL, HHIP, HINT3, HLCS, HMGCS2, HNMT, HNRNPDL, HNRNPLL, HNRNPU, HOOK2, HOXA10, HOXC4, HOXC8, HOXD10, HOXD4, HP1BP3, HPCAL4, HPS3, HS3ST5, HSD17B12, HSD17B13, HSDL1, HSP90AA1, HSPB8, HSPD1, HSPH1, HTR4, HYKK, IDH3B, IFIT5, IFNAR1, IFNGR1, IFRD1, IFT54, IKZF2, IKZF5, IL12RB2, IL17F, IL2, IL37, ILF2, IMPACT, IMPDH1, INPPL1, INSIG1, INTS4, INTS6, INTS7, IPO8, IQGAP1, IRAG1, IRF1, IRF6, ITFG2, ITGB1, ITGB1BP1, ITGB8, ITK, IZUMO3, JAGN1, JAK3, JAKMIP2, JDP2, JMY, JPH1, JTB, KAT7, KBTBD2, KBTBD4, KCNC1, KCNE1, KCNE2, KCNJ2, KCNMB1, KCTD10, KCTD11, KCTD17, KCTD7, KDM6A, KDR, KEAP1, KHDC4, KIAA0753, KIF11, KIF3B, KIF3C, KLF11, KLF5, KLHL13, KLHL17, KLHL27, KLHL29, KPNB1, KRCC1, KRIT1, KRR1, KRT4, KRT40, KRT85, KXD1, L2HGDH, LANCL1, LAPTM4B, LARP1, LEPROTL1, LHFPL2, LHFPL4, LHX3, LHX8, LIG1, LIMA1, LIN7C, LITAF, LIX1, LIX1L, LLGL1, LMOD3, LNP1, LNX2, LONRF1, LPAR4, LPL, LRP12, LRP8, LRRC10, LRRC20, LRRC36, LRRC63, LRRC8D, LSM1, LSM5, LSM6, LTF, LXN, LY75, LYPLA1, LYPLAL1, LYZL6, MAD2L1, MAEL, MAGEB4, MAGEE2, MAGI3, MAL, MAL2, MAMDC2, MANBA, MAP1LC3C, MAP2K1, MAP3K5, MAPK14, MAPK3, MAPK8, MAPRE3, MARK1, MARVELD3, MASP2, MATN2, MBIP, MBLAC1, MBLAC2, MBNL1, MBNL2, MCPH1, MDM2, MDM4, MED13L, MED14, MED20, MED27, MEF2A, MEIS2, MELK, MEN1, MEOX2, MESD, METAP1, METTL14, METTL9, MFAP1, MFAP3, MFAP5, MFSD1, MFSD8, MGAT4B, MGST2, MIA3, MICU2, MIER1, MINDY3, MINPP1, MMP16, MMP19, MND1, MOB1A, MOB3C, MOB4, MOBP, MOCS2, MOCS3, MON1B, MOSPD2, MPDZ, MPZL1, MRAP2, MRPL13, MRPL19, MRPL30, MRPL44, MRPL49, MRPL50, MRPL51, MRPL57, MRPS28, MRPS6, MRS2, MRTFB, MRTO4, MSANTD4, MSH3, MSN, MSR1, MSTN, MTCH2, MTDH, MTERF4, MTFR2, MTMR10, MTMR11, MTMR4, MTMR6, MTMR9, MTO1, MTTP, MTUS1, MUC15, MUC21, MVB12A, MXD4, MYBPC1, MYF5, MYH2, MYL9, MYLIP, MYO5B, MYO7A, MYO7B, MYOZ3, N4BP2L1, NAA15, NAA50, NAB1, NACC1, NAPB, NAPEPLD, NAPG, NAPRT, NCAPD2, NCAPD3, NCBP1, NCDN, NCEH1, NCOA7, NDFIP1, NDFIP2, NDP, NDRG4, NDST2, NDUFC2, NECAP1, NEMP2, NEURL4, NEUROD6, NFATC3, NFIL3, NFKBIZ, NICN1, NINJ1, NIP7, NKIRAS2, NLGN3, NMD3, NMUR2, NOCT, NOL4, NOLC1, NOS3, NPPC, NPY5R, NRAS, NRSN2, NSL1, NSMCE3, NSUN2, NT5C3A, NTN4, NTS, NUBP1, NUDT12, NUDT4, NUDT7, NUDT9, NUF2, NUMBL, NXN, NXPE4, NXT2, OAS2, OAT, OBSL1, OCIAD1, OCRL, ODAM, OGDHL, OGFOD2, OGT, OLFM3, OLFML1, OMA1, OPALIN, OPTC, OSBPL11, OSTM1, OTC, OVOL1, OVOL2, P2RY12, P2RY2, PAAF1, PABIR1, PABPC4, PACSIN2, PAFAH1B2, PAIP2, PAK5, PALM2AKAP2, PALMD, PANK3, PAQR3, PARN, PARP12, PARP16, PATZ1, PAXBP1, PBK, PCDHA13, PCDHGA2, PCGF5, PCMTD1, PCMTD2, PCNA, PCP4L1, PCSK1, PDCD1, PDCD10, PDCL2, PDE1A, PDE3B, PDE4B, PDE8A, PDGFRA, PDHB, PDIA6, PDK3, PDLIM3, PDSS1, PDZD11, PDZD8, PELI1, PEPD, PERP, PEX12, PEX7, PFKFB4, PGAM1, PGAP2, PGAP4, PGK1, PGM2L1, PGM3, PGPEP1, PGRMC1, PGRMC2, PGS1, PHF20L1, PHF5A, PHLDA1, PHLDB2, PHYKPL, PIGX, PIK3C3, PIK3CG, PIMREG, PKD2, PKIA, PLA2G12A, PLAAT1, PLAC9, PLAU, PLD5, PLEKHA6, PLEKHB1, PLEKHF2, PLIN2, PLIN3, PLK2, PLN, PLOD2, PLP1, PLRG1, PMP2, PNKD, PNP, POGK, POGLUT1, POGLUT2, POGZ, POLD3, POLK, POLR1A, POLR1G, POLR2C, POLR2D, POLR2K, POLR3A, POMGNT1, POMP, PON3, POSTN, PPFIA4, PPIL1, PPIL4, PPM1B, PPP1CC, PPP1R16B, PPP1R1B, PPP1R21, PPP1R8, PPP2R3A, PPP5C, PRAME, PRELID3B, PRELP, PRG4, PRICKLE1, PRICKLE3, PRKAA1, PRKACB, PRKAR2B, PRKCB, PRKCQ, PRMT3, PRND, PRP4K, PRPF18, PRPF38A, PRSS23, PRSS35, PRUNE1, PRUNE2, PSEN1, PSMD12, PSME4, PSTPIP2, PTBP1, PTCD2, PTCH2, PTGDR, PTK2, PTPN5, PTPN9, PTPRR, PTS, PTX3, QKI, QRSL1, RAB11A, RAB22A, RAB24, RAB28, RAB33B, RAB35, RAB3C, RAB6B, RAB8B, RABEP1, RABEP2, RABGEF1, RABL2B, RABL3, RAD21, RAD51B, RAE1, RAG2, RALBP1, RANBP10, RAP1B, RAP1GAP, RAP2B, RAP2C, RASA1, RASGEF1B, RB1CC1, RBM23, RBM43, RBM5, RBM7, RBPMS2, RBX1, RDX, REEP1, RELCH, RFK, RGL1, RGS16, RGS18, RGS19, RGS7BP, RHOB, RHOJ, RHPN2, RIMS2, RIOK3, RIPK4, RLBP1, RLIM, RMND1, RMND5A, RNASE4, RND3, RNF10, RNF114, RNF14, RNF145, RNF168, RNF175, RNF2, RNF20, RNF44, RNF8, RNFT1, ROBO4, ROPN1L, RP2, RPE65, RPF1, RPH3A, RPL6, RPRD1B, RPUSD1, RRAS2, RRM1, RRP36, RSAD2, RSL24D1, RUNDC3B, S100B, S1PR2, S1PR3, SACM1L, SAMD12, SAMD3, SAMD8, SAP130, SARM1, SARS2, SASS6, SAT1, SAV1, SBDS, SCD5, SCHIP1, SCLT1, SCN2A, SCN8A, SCO1, SCRN1, SDCBP, SDCBP2, SEC13, SEC14L2, SEC23A, SEC23B, SEC24A, SELENON, SEMA6D, SENP6, SENP7, SERBP1, SERINC3, SERP1, SERPINA5, SERPINA6, SERPINB2, SERPINE1, SERPINF2, SERTAD4, SESN2, SFRP1, SFRP2, SFXN3, SGCD, SGPL1, SH2D1A, SH3GL2, SH3RF3, SHB, SHLD2, SHOC2, SIK2, SIRPA, SIRT1, SIX3, SKAP2, SLA2, SLC10A1, SLC14A1, SLC16A3, SLC17A3, SLC17A6, SLC1A1, SLC1A3, SLC1A4, SLC22A23, SLC22A5, SLC25A25, SLC25A32, SLC25A44, SLC25A48, SLC25A51, SLC26A11, SLC2A10, SLC2A2, SLC31A1, SLC35A1, SLC35A3, SLC35A4, SLC35A5, SLC35E2B, SLC38A2, SLC38A7, SLC39A14, SLC39A6, SLC3A1, SLC40A1, SLC4A7, SLC5A8, SLC68A1, SLC6A9, SLC7A14, SLC7A6, SLC7A8, SLC9A6, SLC9A9, SLK, SLMAP, SMAD1, SMAD5, SMARCA5, SMARCD3, SMARCE1, SMC3, SMG7, SMIM1, SMNDC1, SMO, SMPDL3A, SMYD1, SNAP23, SNAP25, SNAP47, SNF8, SNRPF, SNU13, SNUPN, SNX10, SNX16, SNX18, SNX20, SNX27, SNX7, SOBP, SOCS4, SORBS2, SORL1, SP1, SP140L, SPAG11B, SPAST, SPATA2, SPATA9, SPATS2, SPC25, SPIN1, SPRED1, SPRY1, SPTBN1, SPTSSA, SQSTM1, SRP14, SRPRB, SRSF2, SRSF6, SS18L1, SSBP3, ST6GAL2, ST6GALNAC2, ST6GALNAC5, ST8SIA4, STAG2, STAP1, STARD13, STARD7, STAT2, STC1, STK26, STK3, STK33, STK38, STMN1, STMN2, STMN3, STOM, STON1, STRIP1, STX18, STXBP1, SUB1, SUCLG2, SUPT4H1, SUPT6H, SUPT7L, SUV39H2, SV2A, SV2B, SVIL, SYCP3, SYNDIG1, SYNJ1, SYNPO2, SYT13, SYT4, TAF1B, TAF1C, TAF7, TAF8, TAPBPL, TARDBP, TBC1D16, TBC1D19, TBCCD1, TBPL1, TBXAS1, TC2N, TCAF1, TCF12, TCF7, TCP11, TDG, TDO2, TDRD6, TECTB, TEKT5, TERF1, TF, TFAP4, TFPI2, TGDS, TGFBR2, TGIF1, TGM3, TGM5, THAP6, THBD, THBS1, THG1L, THRSP, TIA1, TIFA, TINF2, TJAP1, TLCD5, TLE2, TLE3, TM4SF18, TM9SF3, TM9SF4, TMBIM4, TMCO1, TMED5, TMEM106A, TMEM11, TMEM14A, TMEM14C, TMEM150A, TMEM167A, TMEM168, TMEM170A, TMEM176B, TMEM177, TMEM178A, TMEM184B, TMEM187, TMEM213, TMEM214, TMEM215, TMEM218, TMEM230, TMEM237, TMEM35A, TMEM38A, TMEM38B, TMEM41B, TMEM50B, TMEM54, TMEM81, TMEM97, TMX1, TMX4, TNFAIP8, TNFRSF21, TNFSF18, TOB2, TOR1AIP2, TOX, TP63, TPK1, TPM2, TPST2, TRA2A, TRAF5, TRAPPC11, TRAPPC2L, TRIM2, TRIM44, TRIM6, TRIM63, TRIM9, TRIP10, TRMT10A, TRMT13, TRUB2, TSKU, TSLIG3A, TSNAX, TSPAN14, TSPAN8, TTC14, TTC22, TTC9C, TTLL11, TTLL12, TTPAL, TUBGCP3, TWSG1, TXNDC12, TYROBP, TYW3, UAP1, UBA5, UBA6, UBE2C, UBE2D2, UBE2F, UBE2G1, UBE2T, UBR7, UBXN2A, UBXN8, UGDH, UGP2, UGT2A3, UGT3A1, UGT8, UNC13D, UNC5B, URGCP, USH1C, USH2A, USP12, USP46, USP53, VAMP3, VAPA, VAPB, VAT1, VEGFC, VEGFD, VEZF1, VMA21, VMAC, VPS26A, VPS26C, VPS36, VPS41, VPS52, VPS53, VSNL1, VSTM2A, VSX1, VTCN1, VTI1B, WARS1, WASF1, WBP11, WDFY2, WDR20, WDR48, WHAMM, WIPF1, WNK1, WNT16, WRN, WRNIP1, WSB2, WTAP, XKR8, XRCC2, YAF2, YES1, YIPF6, YLPM1, YTHDF1, YTHDF3, YWHAQ, ZAP70, ZAR1, ZAR1L, ZBP1, ZBTB21, ZBTB43, ZBTB44, ZBTB6, ZC2HC1B, ZC3H10, ZC3H15, ZC3H8, ZDHHC5, ZFAND4, ZFAND6, ZFX, ZMAT2, ZNF135, ZNF148, ZNF177, ZNF184, ZNF189, ZNF215, ZNF226, ZNF286A, ZNF3, ZNF367, ZNF420, ZNF423, ZNF502, ZNF566, ZNF608, ZNF667, ZNF668, ZNF674, ZNF706, ZNF710, ZNF750, ZNF76, ZNF784, ZNRF1, ZSCAN12, ZWINT, ZYG11B

Column: pone.0249406.s001.xlsx-2489-Unnamed_2
Genes (1791): AADAT, AARD, AARS1, ABCC2, ABCC3, ABHD10, ABHD17B, ABI1, ACADSB, ACAP2, ACBD3, ACBD7, ACER3, ACOT13, ACOT7, ACOX2, ACSS2, ACSS3, ACTA2, ACTC1, ACTR10, ACTR1A, ACTR2, ADAM23, ADAMTS1, ADAT2, ADCY7, ADCYAP1, ADD3, ADGRD1, ADGRG7, ADIPOQ, ADK, ADORA1, ADPRS, ADSS2, AEBP2, AFG1L, AFM, AFTPH, AGMO, AGPAT4, AGPAT5, AGR3, AHCTF1, AHCYL1, AHCYL2, AHSG, AIFM1, AIG1, AK3, AK5, AKAP7, AKAP9, AKIRIN1, AKIRIN2, ALDH18A1, ALDH2, ALDH3A2, ALDH7A1, ALDH8A1, ALG6, ALKBH1, ALKBH2, ALOX12, AMD1, AMIGO1, AMMECR1L, AMOTL1, ANGEL2, ANKH, ANKRD1, ANKRD10, ANKRD13C, ANKRD17, ANKRD40, ANKRD49, ANKRD6, ANOS1, ANP32E, ANXA1, ANXA10, ANXA4, ANXA5, AOX1, AP1S3, AP3M1, AP5M1, APC, APH1A, API5, APOLD1, APP, APPL2, AQP4, ARFIP1, ARHGAP12, ARHGAP17, ARHGAP24, ARHGAP42, ARHGDIB, ARHGEF28, ARHGEF3, ARHGEF39, ARIH2, ARL3, ARL5A, ARL6, ARL6IP6, ARMCX1, ARMCX2, ARMCX3, ARPP21, ARRDC4, ASB3, ASB5, ASCC1, ASH1L, ASPA, ASPH, ATAD1, ATAT1, ATF1, ATF3, ATF7, ATG14, ATG4C, ATL1, ATOH1, ATP13A5, ATP1A2, ATP1B4, ATP2C1, ATP6AP1, ATP6V1A, ATP6V1B2, ATP6V1D, ATP6V1G2, ATXN1, ATXN7L1, ATXN7L3, ATXN7L3B, AURKC, AZI2, AZIN1, B3GALNT2, B3GALT2, B3GNT2, B4GALT1, B4GALT4, B4GALT7, BAG2, BAIAP2L1, BAMBI, BATF3, BAZ1A, BCAR3, BCHE, BCKDHB, BCL10, BCL2L1, BCO2, BET1, BET1L, BFAR, BHLHE40, BICD1, BLNK, BLOC1S5, BLTP3B, BMP2K, BMPER, BNIP1, BNIP2, BRAF, BRMS1L, BTC, BTK, BTNL2, C11orf52, C19orf44, C1QTNF5, C1R, C1orf216, C3AR1, C4BPA, C4orf33, C5AR2, C7, C9orf40, CA13, CA3, CA7, CAB39, CACNA1G, CACUL1, CADPS2, CALCRL, CALHM4, CAMK2D, CAP2, CAPRIN1, CAPZA2, CARD6, CASP3, CASP7, CASQ2, CAT, CATSPERT, CAV1, CAV3, CAVIN1, CAVIN4, CBR4, CCDC117, CCDC127, CCDC138, CCDC152, CCDC43, CCDC85A, CCDC90B, CCDC91, CCDC93, CCDC97, CCK, CCKAR, CCKBR, CCL11, CCL24, CCN1, CCN5, CCNA2, CCNB1IP1, CCNE2, CCNG1, CCNT1, CCR1, CCR4, CCSER1, CD164, CD200, CD300LG, CD302, CD36, CD38, CD46, CD53, CD55, CDC23, CDC25A, CDC27, CDC40, CDC42BPB, CDC42SE1, CDC42SE2, CDC5L, CDCA7, CDKN2AIP, CDKN2C, CDNF, CDR2, CDV3, CELF3, CELF6, CEMIP2, CENPA, CENPC, CENPI, CENPK, CENPQ, CEP112, CEP120, CEP126, CEP76, CEP95, CFAP276, CFAP61, CFAP74, CFL2, CGGBP1, CHAC2, CHCHD3, CHCHD4, CHD1, CHD2, CHIC2, CHMP2B, CHMP3, CHMP5, CHORDC1, CHRDL2, CHRNA1, CHRNB1, CHST2, CHSY1, CHURC1, CIAO1, CIAO2A, CIAO2B, CIPC, CISD2, CLCC1, CLCN4, CLDN12, CLDN18, CLDND1, CLEC1A, CLEC4A, CLGN, CLIC2, CLINT1, CLK1, CLTA, CLTB, CLTC, CLTRN, CMPK1, CMTM6, CNDP1, CNGA3, CNIH1, CNKSR3, CNNM2, CNOT1, CNOT6, CNOT6L, CNR2, COIL, COL6A2, COL8A1, COLEC12, COMMD10, COMMD8, COQ10B, COQ5, CORO1C, CORO2A, COTL1, CPA3, CPE, CPEB3, CPEB4, CPM, CPOX, CPQ, CPS1, CRBN, CREM, CRIPT, CRISP2, CRISP3, CRISPLD1, CRISPLD2, CRLF3, CRP, CRYAB, CRYZ, CSDE1, CSE1L, CSGALNACT2, CSNK1D, CSPP1, CSTF1, CSTF2, CT47B1, CTBP2, CTCF, CTNNA1, CTSC, CTSL, CTSS, CTTNBP2NL, CUL3, CUTC, CUX2, CX3CR1, CXCL12, CXCL13, CYB5A, CYBB, CYCS, CYP19A1, CYP20A1, CYP2R1, CYP2U1, CYP3A5, CYP4V2, DAB2, DAP, DARS2, DAW1, DBNL, DBT, DCK, DCLK1, DCP1A, DDAH1, DDHD1, DDHD2, DDI1, DDX10, DDX23, DDX3X, DDX3Y, DDX59, DDX6, DENND10, DEPTOR, DERA, DFFA, DGAT2, DGKB, DGKE, DIAPH2, DIAPH3, DIP2B, DIRAS2, DLGAP4, DMXL1, DNAH12, DNAJB14, DNAJC12, DNAJC13, DNAJC18, DNAJC24, DNAJC27, DNASE2B, DPH5, DPH6, DPP8, DPPA3, DPY30, DPYD, DPYSL2, DR1, DSC1, DSG1, DSG2, DSG3, DTD1, DTNA, DUSP10, DUSP18, DUSP19, DYNLRB1, DYNLT3, DYSF, E2F6, EAPP, EBAG9, ECHDC1, ECHDC2, ECPAS, EDNRB, EEF1AKMT3, EEF2KMT, EEIG1, EFCAB6, EGR1, EHBP1, EID1, EIF1B, EIF2A, EIF2S3, EIF4A2, EIF4EBP2, EIF5, ELAVL4, ELF1, ELMO1, ELMOD1, ELOVL5, EMC2, ENDOD1, ENKUR, ENO1, ENOPH1, ENPEP, ENPP4, ENTPD1, EOGT, EPAS1, EPC2, EPHA4, EPHX2, ERAP2, ERBB3, ERCC6L2, ERGIC1, ERI1, ERLIN1, ERLIN2, ESCO2, ESD, ESM1, ESRP1, ESRRA, ESYT2, ETFDH, EXO5, EXOC6, EZH1, EZR, F11R, F13A1, F2R, FAABTP, FABP5, FAM114A1, FAM117B, FAM120B, FAM13A, FAM161A, FAM167A, FAM168B, FAM184A, FAM184B, FAM20B, FAM3C, FAM89A, FANCI, FAR1, FAR2, FARP1, FBLN5, FBXL16, FBXL17, FBXL22, FBXO2, FBXO25, FBXO36, FBXO47, FBXO7, FCER1A, FDFT1, FDX1, FEM1C, FERMT1, FGF11, FGF13, FGF2, FGGY, FHL2, FHL3, FIBIN, FIG4, FIZ1, FKBP14, FKBP1A, FKBP5, FKRP, FLNB, FMO2, FMO5, FNBP1L, FNDC3A, FNTA, FOXO4, FOXP1, FPGT, FRMD4B, FRZB, FSHB, FSTL1, FTSJ1, FUCA1, FUNDC1, FUS, FUT8, FYRD1, G2E3, G3BP2, G6PC1, GAB1, GAB3, GABBR1, GABPB2, GABRA1, GABRP, GALNT12, GALNT16, GALNT6, GANAB, GAP43, GAPT, GARNL3, GART, GAS7, GATA4, GATB, GBP5, GDAP1, GDAP2, GDE1, GEM, GFPT2, GFRA1, GID8, GIN1, GINS1, GINS3, GJA1, GJB2, GJC1, GKN1, GLCE, GLIPR2, GLO1, GLRX2, GLRX5, GLUD1, GMCL1, GMEB1, GMFB, GNAI1, GNAL, GNAO1, GNG4, GNPDA2, GOLGA7, GOLGA7B, GOLPH3, GOLPH3L, GORASP2, GPATCH2, GPN1, GPR137C, GPR183, GPR37, GPR62, GPR85, GPRASP2, GPX5, GRB14, GRIA2, GRK7, GRM7, GRPEL2, GSKIP, GSPT1, GTF2E2, GTF2H1, GTF2H3, GTF2H5, GTF2I, GTF2IRD2, GTPBP1, GTPBP10, GUCY1A1, GUCY1B1, GUCY2F, H1-3, H2BC21, H2BC3, HACD4, HADH, HAL, HAO1, HAPLN1, HAUS2, HAUS4, HCFC2, HDAC5, HEATR3, HEATR5A, HEATR5B, HEBP2, HEY2, HEYL, HIBCH, HIF3A, HIPK1, HLA-DQA1, HLCS, HMG20A, HMGN1, HMGN4, HMGXB4, HNF4G, HNMT, HNRNPA2B1, HNRNPH2, HOMER1, HOXA10, HOXB4, HP1BP3, HPCAL4, HPRT1, HR, HS3ST5, HSD17B11, HSD17B12, HSD17B13, HSDL1, HSDL2, HSPA9, HTR2A, IAH1, IBTK, ICMT, IDH1, IDH3A, IFIT5, IFT22, IGBP1, IGF2BP3, IGFBP7, IGFBPL1, IHH, IKZF2, IL17A, IL1RAP, IL33, IL37, IL6, IMPA1, IMPACT, ING2, INIP, INPPL1, INTS4, INTS6, IPMK, IPO7, IQCK, IRAG1, IRAK3, IRAK4, IRF5, IST1, ITCH, ITFG1, ITIH5, ITK, ITLN2, JAG1, JAK1, JAKMIP2, JAM2, JPH1, JTB, KANK4, KCNA4, KCNJ10, KCNJ2, KCNK1, KCNK2, KCNMB4, KCNS3, KCTD18, KCTD20, KCTD4, KCTD5, KCTD6, KCTD9, KDELR3, KDM1B, KDM5B, KDR, KERA, KHDRBS2, KIF18B, KIF20B, KIF23, KIF2A, KIF3C, KLF4, KLF5, KLHDC2, KLHL13, KLHL20, KLHL33, KLHL7, KLHL8, KRAS, KRCC1, KRT18, KRT20, KRT222, KRT23, KRT25, KRT28, KRT35, KRT78, KRTAP1-1, KXD1, LAMA3, LAMB1, LAMP2, LAMP3, LANCL1, LARGE1, LAX1, LBH, LCORL, LEPROT, LGALS3BP, LHFPL2, LHX8, LHX9, LIAS, LIN52, LIN7C, LIX1, LIX1L, LMAN2L, LMBR1, LMBRD1, LMNB2, LNP1, LPAR3, LRATD2, LRIF1, LRR1, LRRC47, LRRC71, LRRC73, LRRIQ3, LRRTM2, LSM10, LSM12, LSM2, LSR, LYPD1, LYPLA1, LZTS3, MAD2L1BP, MAGEE2, MAGEH1, MAGT1, MAK, MAN2A1, MANBA, MAP1LC3B, MAP3K7, MAP3K8, MAP4K3, MAP6D1, MAPK14, MAPK1IP1L, MAPK7, MAPK8, MARCHF5, MARCHF7, MARCHF8, MARCKS, MARK1, MARVELD3, MAT2A, MAT2B, MATN2, MBL2, MBLAC1, MBLAC2, MBNL2, MBOAT1, MCAM, MCL1, MCMBP, MDFIC, ME1, MED15, MED6, MEF2A, MEIS1, MELK, MEOX1, MEOX2, MEP1B, MEST, METTL16, METTL21A, MFAP3, MFNG, MFSD1, MGRN1, MGST2, MGST3, MIA3, MIEF1, MIER1, MINK1, MIOS, MIS18BP1, MITF, MKX, MLLT11, MMADHC, MMP20, MNS1, MOB3B, MOB3C, MOB4, MOGAT2, MORC3, MOSPD1, MOSPD2, MPP7, MPV17L, MRE11, MREG, MRO, MRPL51, MRPS21, MRPS35, MRPS7, MRS2, MRTFB, MS4A18, MSANTD4, MSN, MSRA, MSTN, MSX1, MTARC2, MTCH2, MTFR1, MTFR1L, MTHFD1, MTHFD2L, MTMR10, MTMR6, MTPAP, MTTP, MUC15, MX2, MXD1, MXD4, MXI1, MYCBP2, MYD88, MYEF2, MYF5, MYH10, MYL1, MYMK, MYO10, MYO1B, MYOG, NAA20, NAA25, NAA35, NAA50, NAA60, NACA, NAP1L1, NAPB, NAPEPLD, NARS1, NAT1, NBEAL1, NBR1, NCALD, NCBP1, NCEH1, NCOA4, NCOA7, NDE1, NDFIP1, NDFIP2, NDP, NDUFAB1, NDUFB5, NDUFS2, NEDD1, NEDD9, NEMP2, NET1, NETO1, NEU3, NEURL2, NFE2L1, NFX1, NGDN, NGF, NGFR, NHLRC2, NIFK, NIPSNAP3A, NKAPL, NKRF, NMD3, NME6, NMT2, NMUR2, NOCT, NOL4, NOL8, NOLC1, NONO, NOP10, NOP58, NOS3, NPL, NPPC, NPY, NPY1R, NR0B1, NR1H4, NR2F2, NR4A2, NRBF2, NRF1, NRIP3, NRN1, NRP1, NSD3, NSDHL, NSG2, NSL1, NSUN2, NSUN3, NTPCR, NTRK2, NUDT12, NUDT3, NUDT4, NUDT5, NUDT9, NUP43, NUP58, NUTF2, NWD1, NXT2, OAT, OCA2, OCLN, ODAM, OLFM3, OLR1, OMA1, OPTC, ORC1, ORC2, ORMDL1, ORMDL3, OSGEP, OSTM1, OTUD4, OTX2, OVGP1, OXNAD1, OXR1, P2RY12, P4HB, PAICS, PAN2, PANK3, PAPOLG, PAPSS1, PAPSS2, PAQR8, PARG, PARN, PARP16, PARP8, PAXBP1, PBLD, PCDHA13, PCDHB11, PCDHGA2, PCDHGC3, PCED1B, PCF11, PCGF2, PCMTD1, PCMTD2, PCNP, PCNX4, PDCD10, PDCD4, PDCL3, PDE4B, PDE4DIP, PDE6A, PDE8A, PDE8B, PDGFRL, PDHA1, PDSS1, PDXP, PDZD8, PELI1, PERP, PEX10, PEX13, PEX19, PEX2, PEX26, PEX5, PEX7, PFN2, PGAP4, PGM2, PGM3, PGM5, PGPEP1, PGRMC1, PGRMC2, PGS1, PHACTR4, PHAX, PHETA2, PHF1, PHF12, PHF20, PHF3, PHKG1, PHKG2, PI15, PI4K2B, PIAS2, PIGX, PIGY, PIK3CG, PIP4K2A, PIP4P2, PIP5K1A, PIPOX, PITPNB, PKD2, PKIA, PKIB, PLA2G12A, PLAAT1, PLAT, PLAU, PLCD4, PLCL2, PLCZ1, PLD5, PLEKHB2, PLEKHF2, PLEKHG4, PLIN1, PLN, PLRG1, PLS1, PLS3, PMM2, PNMA1, PNMA2, PNO1, PNRC1, PNRC2, POC1B, POLD3, POLK, POMK, POMP, PON3, POP1, PPIC, PPIP5K1, PPIP5K2, PPM1B, PPM1K, PPP1R11, PPP1R21, PPP2CA, PPP2R2A, PPP2R3A, PPP2R5A, PPP2R5C, PPP3CA, PPP6R3, PRDM1, PRDM8, PRDX3, PREB, PRELID2, PRG4, PRKAA1, PRKAB1, PRKACB, PRKAG3, PRND, PRPF19, PRPF38A, PRPS1, PRR15, PRR3, PRR5L, PRRC1, PRRG4, PRSS2, PRSS23, PRSS35, PRUNE2, PSEN2, PSMA1, PSMD1, PSMD14, PSME3IP1, PSPC1, PTBP1, PTGDR, PTGER2, PTGES2, PTGR1, PTPN11, PTPRK, PTPRZ1, PTS, PUDP, PUM1, PUM3, PUS10, PUS7, PXMP4, QPCT, R3HDM4, RAB10, RAB11FIP2, RAB12, RAB22A, RAB28, RAB29, RAB2A, RAB2B, RAB30, RAB33B, RAB39B, RAB3C, RAB3GAP2, RAB4A, RAB5C, RAB6A, RAB8B, RABGAP1L, RABL2B, RAD21, RAD23B, RAD51AP1, RAD9A, RAE1, RALB, RALGAPA1, RALGAPB, RAMAC, RANBP9, RAP1B, RAP2A, RAP2B, RAPGEF2, RAPGEF4, RARRES1, RASEF, RASL11B, RAX2, RB1CC1, RBBP5, RBM17, RBM18, RBM22, RBM7, RBP4, RBPMS2, RCAN1, RCAN3, RCBTB1, RDH10, RDX, REEP1, REEP3, REEP5, RELCH, RERG, RETREG2, RETSAT, RFC2, RFC3, RFC5, RFK, RGS16, RGS5, RHBDD1, RHEB, RHOT1, RHPN2, RIC8A, RICTOR, RINT1, RIOK3, RIOX1, RIPK1, RIT1, RLIM, RNASE4, RND3, RNF11, RNF111, RNF144B, RNF170, RNF34, RNF4, RNF44, RNF6, ROBO1, RP2, RPAP3, RPE65, RPH3A, RPL15, RPL4, RPRD1B, RPS13, RPS6KA6, RRAGA, RRM2, RRM2B, RRS1, RSAD2, RSPRY1, RSRP1, RSU1, RTCA, RTF1, RUNDC3B, RUNX1T1, RWDD1, S100A14, S100B, S100PBP, S1PR1, S1PR3, SACM1L, SASH3, SASS6, SATB1, SCARA5, SCARB2, SCD5, SCFD2, SCIN, SCO1, SCP2, SCPEP1, SCRN1, SDAD1, SEC16B, SEC23A, SEH1L, SELENOS, SELENOT, SEMA6D, SEPHS1, SEPTIN7, SERBP1, SERPINB10, SERPINB2, SERTAD4, SETMAR, SF3A1, SFRP1, SFT2D1, SFTPA1, SGK3, SGPL1, SH3BGRL, SHB, SHE, SHISA2, SIAH1, SIGLEC1, SIKE1, SIPA1L1, SIRT4, SIX3, SKA3, SKAP2, SLAMF6, SLC10A1, SLC10A4, SLC11A2, SLC17A3, SLC17A6, SLC1A3, SLC1A4, SLC22A17, SLC22A23, SLC25A12, SLC25A13, SLC25A24, SLC25A25, SLC25A32, SLC25A38, SLC25A44, SLC25A51, SLC26A11, SLC28A2, SLC2A2, SLC2A5, SLC30A6, SLC31A1, SLC33A1, SLC35A3, SLC35A5, SLC35E3, SLC35F5, SLC37A2, SLC37A4, SLC38A2, SLC38A4, SLC38A7, SLC39A8, SLC40A1, SLC43A3, SLC45A4, SLC46A2, SLC4A7, SLC60A1, SLC6A14, SLC9D1, SLCO1A2, SLTM, SLU7, SMAD2, SMAD4, SMAD5, SMAD9, SMAGP, SMARCA2, SMARCA5, SMARCAD1, SMARCE1, SMG7, SMG8, SMYD2, SNAP23, SNAP25, SNAPC1, SNAPC5, SNRNP40, SNRNP48, SNU13, SNX10, SNX12, SNX16, SNX17, SNX18, SNX2, SNX24, SNX3, SNX4, SNX5, SNX7, SON, SORBS2, SORBS3, SORL1, SOSTDC1, SP1, SP140L, SPART, SPATS2L, SPDL1, SPG11, SPI1, SPIN1, SPINK7, SPP1, SPRED1, SPTBN1, SPTLC1, SRP9, SRSF1, SRSF6, SS18, SS18L1, SSR1, SSX2IP, ST13, ST3GAL1, ST3GAL3, ST7L, ST8SIA6, STAP1, STARD13, STAT1, STAT3, STIM1, STING1, STK26, STK32A, STK4, STMP1, STRADB, STRAP, STX12, STX7, STXBP1, STXBP3, STXBP5, SUCLA2, SUCLG1, SUGP2, SUMO2, SUPT7L, SV2B, SVOPL, SWAP70, SYCP3, SYDE1, SYNC, SYT13, SYT4, SYTL3, TAC1, TACR3, TAF8, TAGAP, TANK, TARDBP, TAT, TATDN3, TBC1D19, TBCC, TBCEL, TBK1, TBXA2R, TC2N, TCAF2, TCEA2, TCF12, TCP11L2, TDG, TDP2, TENT4A, TFAP2A, TFAP2D, TFB1M, TFB2M, TFCP2, TFDP1, TFPI2, TGFBR2, THAP10, THAP2, THAP6, THBD, THBS1, THEMIS, THG1L, THSD7A, TIA1, TIMCC, TINAG, TIPE1, TK1, TKTL1, TLCD2, TLCD5, TLR10, TLR4, TM4SF20, TM6SF2, TM7SF3, TM9SF4, TMC4, TMED5, TMEM128, TMEM14C, TMEM17, TMEM181, TMEM182, TMEM184C, TMEM186, TMEM215, TMEM217, TMEM218, TMEM223, TMEM230, TMEM237, TMEM278, TMEM35A, TMEM41B, TMEM45A, TMEM60, TMEM64, TMEM65, TMEM87A, TMEM98, TMOD1, TMPRSS15, TMPRSS2, TMTC1, TMX1, TMX3, TNC, TNFAIP8, TNFRSF11B, TNFRSF21, TNFRSF9, TNFSF18, TNS4, TOLLIP, TOPORS, TOR1A, TOR1AIP2, TPD52, TPD52L2, TPK1, TPMT, TPRG1, TRAPPC3, TRERF1, TRIAP1, TRIB1, TRIB2, TRIM2, TRIM21, TRIM52, TRIM6, TRIP12, TRMT13, TRMT5, TRPS1, TSC22D2, TSG101, TSKU, TSLIG1, TSNAX, TSPAN12, TSPAN2, TSPAN33, TSPAN6, TSPYL4, TTC13, TTC14, TTC3, TTC4, TTC5, TTC9C, TTK, TTLL11, TUBGCP5, TULP3, TWF1, TWSG1, TXNDC12, TXNIP, TXNL1, TYK2, TYR, UBA2, UBA5, UBAC2, UBE2B, UBE2D1, UBE2G1, UBE2N, UBE2T, UBE2W, UBL3, UBR2, UBR3, UBR5, UBXN2A, UBXN4, UCHL5, UEVLD, UFC1, UGDH, UGT1A1, UGT8, UIMC1, ULK2, UNC13B, UNC45B, UNC50, UPP1, URI1, URM1, USP12, USP14, USP18, USP3, USP30, USP33, USP39, USP46, USP53, USP8, UTP15, UTP23, UTP6, VCAM1, VCAN, VDAC2, VEZF1, VEZT, VIP, VIPR1, VLDLR, VMP1, VPS11, VPS37A, VPS45, VPS4B, VSIG1, VSIG10, VSNL1, VSTM2A, VSX1, VTA1, VTI1A, VWA3B, VWA8, WAPL, WARS2, WASF1, WASF2, WBP11, WDR17, WDR20, WDR48, WDR83, WEE1, WFIKKN2, WHAMM, WIPF1, WLS, WWTR1, XDH, XKR8, XRCC2, XRN2, YARS2, YES1, YIPF2, YIPF5, YIPF6, YIPF7, YKT6, YLPM1, YME1L1, YRDC, YTHDC2, YTHDF3, YWHAE, YWHAQ, ZAP70, ZAR1, ZBTB1, ZBTB21, ZBTB44, ZBTB6, ZBTB9, ZC3H10, ZCCHC17, ZCCHC7, ZCCHC9, ZCRB1, ZDHHC3, ZDHHC5, ZFAND1, ZFX, ZFYVE16, ZHX1, ZIC2, ZMAT4, ZMYM5, ZMYM6, ZMYND11, ZMYND8, ZNF148, ZNF19, ZNF200, ZNF286A, ZNF292, ZNF304, ZNF345, ZNF382, ZNF408, ZNF419, ZNF420, ZNF566, ZNF667, ZNF677, ZNF691, ZNF706, ZNF75A, ZNF75D, ZNF789, ZPBP2, ZRANB3, ZSCAN16, ZWINT, ZZEF1, ZZZ3
